Paper: PMC2830787
Source: Rummagene, which extracts columns of genes from supplementary tables. Genes are given as human symbols even where the study used another organism, and not in the table's order.

Column: v1.xml-Table_1-Geneabbreviation
Genes (23): ACE BRCA1 BRCA2 CBLB CDH13 DCC F10 F8 F9 FAS FHIT HBB HMBS MAX MGMT MYH11 NF1 NOTCH2 PLAT RAD50 TF TIAM1 XG
